Paper: PMC12201638
Source: Rummagene, which extracts columns of genes from supplementary tables. Genes are given as human symbols even where the study used another organism, and not in the table's order.

Column: ppat.1013241.s006.pdf-2-Target
Genes (7): ACTB CUL2 CUL5 EGLN1 EGLN2 EGLN3 VHL

Column: ppat.1013241.s007.xlsx-Fig_1B-E3_ligase
Genes (59): AMFR BTRC CBL CBLL1 CDC20 CHFR COP1 DTL FBXW7 HACE1 HECTD1 HECTD2 HECTD3 HECW1 HERC3 ITCH LNX1 MARCHF1 MARCHF10 MARCHF2 MARCHF3 MARCHF4 MARCHF6 MARCHF8 MDM2 MIB2 NEDD4 NEDD4L PELI1 PJA1 PJA2 PRKN RCHY1 RFFL RNF125 RNF138 RNF168 RNF19A RNF20 RNF34 RNF40 RNF5 RNF8 SAMHD1 SIAH1 SIAH2 SKP2 SMURF1 SMURF2 TRAF7 TRIM63 UBE3A UBE3B UBE3C UHRF2 VHL WWP1 WWP2 ZNRF1
